Paper: PMC6956710 (part 6 of 6)
Gene lists read by software from the paper's tables and supplementary files (Rummagene). Names were converted to human gene symbols, whatever the organism studied; row order is not kept.

Column: NIHMS1547123-supplement-Table_S1.xlsx-Fibroid_vs_Normal_Hypo-symbols
Caption: of DNA methylation data (Figure 1A) of the most variable 1% of CpG sites (**Table S1**)
Genes (2212): A1CF, AAK1, AASDHPPT, ABCA3, ABCA4, ABCA7, ABCB8, ABCC1, ABCC12, ABCC6, ABI1, ABLIM2, ABR, ACAD10, ACADVL, ACAP3, ACIN1, ACOT7, ACSL3, ACSM3, ACTA2, ACTG1, ACTG2, ACTN1, ACTN4, ADAD1, ADAM11, ADAM12, ADAM28, ADAM9, ADAMDEC1, ADAMTS1, ADAMTS5, ADAMTS6, ADAP1, ADARB2, ADCY2, ADCY5, ADCY9, ADGRA1, ADGRA3, ADGRB2, ADGRD1, ADGRE2, ADGRE5, ADGRF5, ADGRG1, ADGRG5, ADGRL2, ADH5, ADHFE1, ADORA1, ADORA2A, ADPRM, ADRM1, ADSL, ADSS2, ADTRP, AFAP1, AFF1, AGAP1, AGAP3, AGBL4, AGO1, AGO2, AGPAT1, AGXT2, AHCTF1, AHCYL1, AHCYL2, AIG1, AKAP13, AKAP8L, AKNAD1, AKT2, ALDH1A2, ALG14, ALKBH3, ALKBH5, ALOX15, AMDHD2, AMIGO2, AMOTL1, AMY2A, AMZ1, ANAPC5, ANK1, ANK3, ANKAR, ANKFN1, ANKFY1, ANKH, ANKLE2, ANKRD11, ANKRD17, ANKRD26, ANKRD34C, ANKRD37, ANKRD40, ANKRD44, ANKRD53, ANKRD6, ANKS1A, ANKS6, ANO1, ANO10, ANO4, ANO6, ANTXR2, ANXA11, ANXA13, AOAH, AOC2, AOC3, AOPEP, AP2A2, APBB1, APCDD1, APCS, AQP2, AQP5, AR, ARAP1, ARB2A, ARC, AREL1, ARF5, ARFGAP1, ARFGAP2, ARFGEF3, ARFIP2, ARHGAP1, ARHGAP22, ARHGAP25, ARHGAP26, ARHGAP27, ARHGAP4, ARHGAP44, ARHGDIB, ARHGDIG, ARHGEF10, ARHGEF17, ARHGEF2, ARHGEF28, ARHGEF3, ARHGEF7, ARIH2, ARK2C, ARL4A, ARL4D, ARMC9, ARMCX2, ARMCX3, ARMCX5, ARMH1, ARMH3, ARPIN, ARPIN-AP3S2, ARSB, ARSF, ASAP2, ASB1, ASB2, ASB5, ASIC2, ASPHD2, ASPSCR1, ATCAY, ATF6B, ATG101, ATG2B, ATG9B, ATOH8, ATP10A, ATP10B, ATP11A, ATP1B1, ATP2A1, ATP2B1, ATP2B2, ATP2B4, ATP2C2, ATP6V0C, ATP6V1C2, ATP7A, ATP8A2, ATP8B2, ATP8B3, ATP8B4, ATP9A, ATXN1, ATXN10, ATXN7L1, AURKB, AVEN, AVL9, B2M, B3GALT5, B3GLCT, B3GNT5, B4GALNT3, B4GALNT4, B4GALT5, B9D1, BABAM2, BACE1, BACE2, BACH2, BAIAP3, BANF2, BAX, BBS7, BCAR3, BCAS3, BCL2, BCL6, BCOR, BDKRB1, BFSP1, BGLAP, BGN, BICD1, BICDL2, BICRAL, BLOC1S1, BMPER, BMPR1B, BNC2, BOC, BPTF, BRD10, BRD4, BRD7, BRPF1, BRSK2, BSG, BTBD16, BTBD2, BTBD9, BTG3, BTNL2, C10orf90, C11orf68, C14orf132, C18orf21, C1QBP, C1orf115, C1orf122, C1orf52, C22orf23, C22orf31, C2orf69, C3, C3orf22, C4orf50, C5orf24, C8orf88, CA12, CAB39L, CABLES1, CACHD1, CACNA1A, CACNA1C, CACNA1G, CACNA1H, CACNA2D3, CACNB3, CACUL1, CALB2, CALD1, CALM1, CALN1, CAMK1D, CAMK2A, CAMKK2, CAMTA1, CAP1, CAP2, CAPN13, CAPS2, CAPSL, CAPZB, CARMIL1, CASP4, CASP8, CASQ1, CASQ2, CBFA2T3, CBLB, CBR4, CBX8, CCDC150, CCDC160, CCDC167, CCDC171, CCDC25, CCDC33, CCDC40, CCDC85C, CCDC88C, CCDC91, CCDC92, CCL1, CCM2L, CCN1, CCN6, CCNA2, CCND2, CCNK, CCNP, CCNY, CCR3, CCT3, CD160, CD163, CD226, CD247, CD28, CD46, CD53, CD63, CD81, CD82, CD84, CDC25C, CDC42BPA, CDC42EP3, CDCA4, CDCP1, CDH10, CDH13, CDH2, CDH4, CDHR3, CDIP1, CDK10, CDK16, CDK17, CDK19, CDK4, CDK6, CDKL1, CDKN1A, CDO1, CDR2, CDR2L, CDYL, CDYL2, CEACAM18, CEACAM4, CELF2, CELF5, CELF6, CELSR1, CEMIP, CENPP, CEP128, CEP162, CEP295NL, CEP41, CEP57, CEP85L, CEP95, CERKL, CERS6, CETN2, CFAP107, CFAP206, CFAP300, CFAP46, CFL1, CGN, CHAF1B, CHD4, CHD6, CHGB, CHI3L2, CHMP7, CHPF2, CHRM1, CHRM3, CHRM5, CHRNA4, CHRNA6, CHST11, CHST13, CHST15, CIAO2B, CIAO3, CIDEB, CIDEC, CIRBP, CIT, CIZ1, CKB, CLASP2, CLCF1, CLCN5, CLCN7, CLEC12A, CLEC16A, CLEC3A, CLEC4M, CLIC6, CLIP1, CLK3, CLK4, CLOCK, CLPB, CLVS1, CLVS2, CMA1, CMIP, CMSS1, CNBP, CNN3, CNOT1, CNTN4, CNTN6, CNTROB, COA1, COA8, COASY, COG7, COG8, COL11A1, COL15A1, COL18A1, COL1A1, COL21A1, COL23A1, COL27A1, COL4A1, COL4A2, COL5A1, COL6A3, COLEC12, COLQ, COMMD10, COMT, COPS9, COPZ1, CORO1C, COX17, COX19, COX6B1, CPEB4, CPNE4, CPNE5, CPNE9, CPOX, CPXM2, CRB2, CREB3L2, CREB5, CRHR1, CRISPLD2, CRMP1, CRP, CRPPA, CRYAB, CSDC2, CSDE1, CSMD2, CSNK1D, CSNK1G2, CSNK1G3, CSNK2A1, CSNK2A2, CSRNP3, CSRP1, CTDSPL2, CTNNA2, CTNNA3, CTNNBL1, CTNS, CTPS1, CTSB, CTTN, CUEDC1, CUTA, CUX1, CUX2, CUZD1, CWC22, CYB5D2, CYB5R3, CYFIP2, CYP1B1, CYTIP, DAAM1, DAB2IP, DAGLB, DAP, DAP3, DAPK1, DAPK3, DCAKD, DCBLD2, DCC, DCLK1, DCP1B, DCTD, DCTN2, DCX, DDAH1, DDB2, DDR1, DDR2, DDX46, DEFB118, DENND1A, DENND2A, DENND2B, DENND3, DENND5B, DERL1, DES, DGCR2, DGKB, DGKD, DHX16, DHX30, DIAPH2, DIMT1, DIP2B, DIP2C, DIRAS1, DISP3, DIXDC1, DKC1, DLC1, DLG4, DLGAP1, DLGAP2, DLGAP4, DMD, DMKN, DMWD, DNAAF5, DNAH10, DNAH2, DNAI7, DNAJA1, DNAJB11, DNAJB12, DNAJB13, DNAJB2, DNAJB6, DNAJC16, DNAJC27, DNAJC7, DNAJC9, DNER, DNM1, DOHH, DOK7, DPP4, DPP6, DPT, DPY19L1, DRAP1, DRC8, DRD2, DSCAM, DSG1, DST, DSTN, DSTYK, DTNA, DTX3L, DTYMK, DUSP22, DUSP5, DVL2, DVL3, DXO, DYRK2, E2F6, EBF1, ECT2L, EDA, EDN2, EEPD1, EFCAB8, EFNA5, EFNB1, EFNB2, EFS, EGF, EGLN3, EHBP1, EHMT2, EIF2AK4, EIF2B5, EIF2D, EIF3B, EIF3H, EIF4G1, EIPR1, ELFN1, ELL2, ELMO1, EMILIN1, EML1, EML6, ENAM, ENPP1, ENPP2, ENTPD8, ENTREP2, EP400, EPB41, EPB41L3, EPB41L4A, EPHB4, EPN2, EPS15L1, ERBB4, ERGIC1, ERI2, ERV3-1, ESR1, ESRRG, ESYT2, ETV6, EVA1B, EVA1C, EVC, EXOC1, EXOC3L2, EXOC4, EXOC6, EXOG, EXTL1, EXTL3, F11R, FAIM2, FAM110B, FAM110C, FAM180A, FAM193A, FAM193B, FAM20A, FAM20C, FAM227B, FAM234A, FAM241A, FAM53C, FAN1, FAR1, FARP1, FBLN2, FBRS, FBXL17, FBXL18, FBXL22, FBXL7, FBXO16, FBXO21, FBXO30, FBXO32, FBXO34, FCER1A, FCER2, FCRL1, FGD2, FGF12, FGF7, FGFR2, FGGY, FHIP1A, FHIP2A, FHIT, FHL1, FHL2, FHOD3, FIBCD1, FILIP1, FILIP1L, FIP1L1, FKBP1A, FKBP1B, FKBP5, FLNB, FLOT1, FLT4, FMN1, FN3K, FNBP1, FNDC9, FOSL2, FOXJ3, FOXK1, FOXK2, FOXN3, FOXO1, FOXP1, FOXP4, FREY1, FRK, FRMD4A, FRMD6, FRMPD4, FRS2, FSCN3, FSTL4, FUCA1, FXYD7, FYN, FZD5, GAB2, GABBR1, GABRA2, GABRB1, GABRG2, GABRR1, GABRR3, GAL3ST2, GAL3ST3, GALNT18, GALNT7, GASK1B, GATA2, GATA6, GATB, GCC1, GDNF, GDPD1, GEMIN6, GFAP, GFRA2, GGACT, GGCT, GHDC, GJA8, GJC1, GK, GLB1L2, GLDN, GLI2, GLIPR1L2, GLIS1, GLT6D1, GLYATL1, GLYATL2, GMDS, GMPPA, GNA12, GNAI1, GNAO1, GNG2, GNG4, GNG7, GNGT1, GOLGB1, GOLIM4, GPC5, GPD2, GPM6A, GPR107, GPR139, GPR161, GPR20, GPR21, GPRASP1, GPRC5A, GPSM2, GPX6, GRB2, GREB1, GRHL2, GRHL3, GRIA3, GRIK1, GRIK3, GRIK4, GRIN1, GRIN2A, GRK4, GRM2, GRN, GSE1, GSG1L, GSN, GSPT1, GTF2E2, GTF2IRD1, GTF3A, GTF3C1, GZMB, H6PD, HAGHL, HAND2, HAUS7, HBE1, HBG2, HBS1L, HCFC1, HCRTR2, HDAC4, HDAC5, HDDC2, HDLBP, HDX, HEBP2, HEMK2, HERC2, HERC5, HHIPL1, HIF1AN, HINFP, HLA-C, HM13, HMCN1, HMGXB3, HNRNPK, HOPX, HOXA10, HOXA9, HOXB3, HOXB7, HOXC4, HOXD3, HPCAL1, HPS4, HRH1, HS2ST1, HSD11B1, HSD17B12, HSD17B13, HSDL2, HSF1, HSPA2, HSPB2, HSPB3, HSPB8, HSPD1, HSPE1, HSPG2, HTR2B, HTRA4, HUNK, HVCN1, IARS1, ICA1, IDH2, IFRD1, IGBP1, IGF1R, IGF2BP1, IGFBP4, IGFBP5, IGFN1, IL15RA, IL17B, IL1R1, IL1RAPL1, IL1RAPL2, IL2RB, IL31RA, IL4, ILK, ILRUN, INKA2, INPP4B, INPP5A, INPP5F, INSC, INSR, INTS11, INTS3, INTS4, IP6K3, IPO11, IPO5, IQANK1, IQCJ, IQGAP3, IQSEC1, IQSEC3, IRAG1, IRAK2, IRS1, IRS2, ISLR, ISX, ITGA1, ITGA5, ITGA7, ITGA9, ITGAE, ITGB6, ITGB8, ITM2A, ITM2C, ITPK1, ITPKB, ITPR1, IWS1, IZUMO4, JADE3, JAKMIP3, JARID2, JAZF1, JCAD, JMJD1C, JMJD6, JMJD8, JPH2, JPH3, JRK, KALRN, KANK2, KANK3, KANK4, KARS1, KAT6B, KCNAB3, KCNB1, KCNE4, KCNG1, KCNH2, KCNH8, KCNIP1, KCNIP3, KCNJ15, KCNMA1, KCNMB1, KCNMB2, KCNQ1, KCNQ2, KCP, KCTD1, KCTD10, KDM2A, KDM4A, KDM4B, KEAP1, KHDC4, KHDRBS3, KHNYN, KIAA0753, KIAA1549, KIAA1549L, KIF13A, KIF1A, KIF26A, KIF26B, KIF2A, KIRREL3, KISS1, KLC1, KLC3, KLF6, KLF7, KLF9, KLHL13, KLHL18, KLHL23, KLHL29, KLHL3, KLHL30, KLHL32, KLHL38, KLHL42, KLHL8, KLK6, KLK7, KMT5B, KNOP1, KPNA1, KPNA4, KRABD3, KREMEN1, KRT7, KRT85, KRTAP17-1, KRTAP19-4, KRTAP21-1, KSR1, KSR2, KYAT1, KYNU, LAMA3, LAMA4, LAMA5, LAMC2, LAMP2, LAYN, LBH, LBR, LCLAT1, LCMT1, LCOR, LDB3, LDHD, LEAP2, LEF1, LEMD1, LETM1, LGI4, LGR5, LHFPL2, LHPP, LILRB1, LIMS1, LIMS2, LINGO1, LIPA, LIPC, LIPE, LMBR1L, LMNTD1, LMO1, LMOD1, LMTK2, LMTK3, LMX1B, LNX1, LONRF2, LOXL2, LPCAT1, LPCAT2, LPO, LPP, LRMDA, LRP12, LRP1B, LRP2BP, LRP4, LRRC2, LRRC49, LRRC75A, LRRC8A, LRRC8C, LRRFIP1, LRRTM4, LSAMP, LSM2, LSMEM1, LTB4R, LTB4R2, LTV1, LUC7L, LY6G6C, LY6K, LY6L, LY86, LYNX1, LYPLAL1, LYSMD4, MACC1, MACF1, MACROD1, MACROH2A1, MAD1L1, MAEA, MAFG, MAGEB6, MAGI1, MAGI2, MAL2, MALL, MAML2, MAML3, MAMSTR, MAN2B1, MANBA, MANBAL, MAP1LC3A, MAP3K7CL, MAP4K4, MAP6, MAP7D1, MAPK10, MAPK14, MAPK8IP3, MAPKAPK3, MAPRE2, MARCO, MAST1, MATN4, MBNL1, MBNL2, MBOAT2, MC3R, MC5R, MCC, MCF2L, MCF2L2, MDFIC, MDGA2, MDM2, ME3, MED15, MED22, MED8, MED9, MEF2A, MEF2D, MEIS1, MESD, MEST, METTL15, METTL17, METTL22, METTL23, METTL27, MEX3B, MFSD2A, MFSD2B, MGAT5B, MGLL, MGMT, MGRN1, MICAL2, MICAL3, MICALL1, MID1, MIDEAS, MIER2, MINK1, MKLN1, MKS1, MLANA, MLC1, MLIP, MLLT3, MLST8, MLYCD, MMD, MMP14, MMP17, MMS22L, MNMIP1, MOB3A, MOBP, MOG, MORC3, MOV10, MPDU1, MPHOSPH9, MPIG6B, MPPED2, MPRIP, MRAS, MRGPRF, MRPL1, MRPL11, MRPL16, MRPL23, MRPL33, MRPS16, MRTFA, MS4A4A, MS4A6A, MSI2, MSLN, MSRA, MSTO1, MTCL1, MTHFD1L, MTMR3, MTRFR, MTSS2, MUC4, MUC5AC, MUC5B, MUC6, MUS81, MXD4, MYADM, MYBPC1, MYH11, MYH15, MYH9, MYL2, MYL5, MYL6, MYLK, MYO18B, MYO1D, MYO1E, MYO5B, MYOCD, MYOG, MYOM1, MYOM2, MYRF, MYT1L, MZF1, N4BP2L2, NAA10, NAA35, NAIF1, NAPA, NAT14, NAV2, NAXD, NCALD, NCAM1, NCAM2, NCEH1, NCF2, NCK1, NCKAP5, NCOA2, NCOR2, NCS1, NDE1, NDRG4, NDST3, NDUFA10, NDUFA12, NDUFAB1, NDUFB8, NDUFV1, NEB, NEDD1, NEDD4L, NEK3, NEO1, NEU1, NEURL1, NEURL4, NFATC1, NFATC2, NFATC3, NFE2L1, NFIC, NFIX, NFKBIL1, NHS, NINL, NIP7, NIPSNAP2, NIT1, NKAIN4, NKD1, NLRC5, NLRP1, NLRP3, NLRP9, NME7, NMNAT3, NMT1, NNMT, NOL8, NONO, NOS1, NOS3, NOX3, NOXO1, NPFFR2, NR1D1, NRG1, NRG3, NRM, NRP2, NRTN, NRXN1, NRXN3, NSD2, NSDHL, NSG2, NSMAF, NSMCE1, NT5DC2, NTN1, NTNG1, NTSR2, NUAK1, NUB1, NUBPL, NUDT17, NUDT7, NUMA1, NUP210, NUP93, NWD1, NXN, NXPH3, NYAP2, OAT, OBI1, OCA2, OCIAD2, ODF2L, OLFML2B, OLFML3, OPCML, OR10J1, OR10J5, OR11A1, OR12D3, OR2Y1, OR4E2, OR4X1, OR5H6, OR5V1, OR6C74, OR6V1, OR7A5, OR8D4, OR8K5, ORC4, OSBPL5, OSBPL6, OSBPL9, OSMR, OTOGL, OTOR, OTOS, OTUB1, OXCT1, OXNAD1, OXSR1, P2RX3, P3H2, P4HA2, PACS2, PAEP, PAK3, PALLD, PALM, PANK4, PAPPA2, PARD6G, PARK7, PARP11, PARP6, PARP9, PARVA, PAX5, PAXBP1, PBX1, PCBD2, PCBP3, PCDH15, PCDH9, PCDHB1, PCDHGA1, PCDHGA10, PCDHGA11, PCDHGA12, PCDHGA2, PCDHGA3, PCDHGA4, PCDHGA5, PCDHGA6, PCDHGA7, PCDHGA8, PCDHGA9, PCDHGB1, PCDHGB2, PCDHGB3, PCDHGB4, PCDHGB6, PCDHGB7, PCDHGC3, PCDHGC5, PCED1B, PCGF3, PCGF6, PCK1, PCMTD1, PCNT, PCOLCE, PCP4L1, PCSK2, PCSK6, PDAP1, PDCD4, PDE11A, PDE2A, PDE4C, PDE4D, PDE7A, PDE7B, PDE8B, PDGFC, PDIA5, PDLIM5, PDLIM7, PDP2, PDPK1, PDXK, PDZRN3, PDZRN4, PEF1, PEG3, PELO, PEX14, PEX5L, PFDN2, PFDN6, PFKFB2, PFKP, PGLYRP2, PGM2L1, PGM5, PGPEP1, PGR, PHAF1, PHF13, PHF21A, PHF23, PHKA2, PHLDA3, PHLDB2, PHRF1, PHYHIP, PI15, PI16, PI4KB, PIANP, PICK1, PIEZO2, PIGS, PIK3C2B, PIK3C2G, PIK3R1, PIK3R5, PIM1, PINLYP, PIP5K1C, PISD, PITHD1, PITPNM2, PIWIL1, PKDCC, PKIG, PKN2, PKP3, PLAT, PLB1, PLCH1, PLEC, PLEKHA2, PLEKHG3, PLEKHH3, PLEKHM3, PLEKHO1, PLEKHS1, PLIN4, PLOD2, PLP1, PLPP2, PLXDC2, PLXNA4, PLXNB2, PMF1, PMF1-BGLAP, PNOC, PNPO, POLD3, POLE, POLR2F, POMGNT2, POMT2, POPDC2, POU2AF1, PPAN, PPAN-P2RY11, PPCDC, PPCS, PPFIA1, PPFIA4, PPM1E, PPM1F, PPM1G, PPM1K, PPP1R12C, PPP1R18, PPP1R8, PPP2CB, PPP2R2D, PPP2R3A, PPP5C, PPP6R3, PPT2, PRDM11, PRDM16, PRDM5, PREX1, PREX2, PRIM2, PRKAG2, PRKAG3, PRKAR1A, PRKAR1B, PRKAR2B, PRKCA, PRKCB, PRKCH, PRKD1, PRKN, PRL, PRND, PROM1, PRPF6, PRR16, PRRC2A, PRRC2B, PRRT1, PRSS22, PRSS23, PRSS53, PRUNE2, PSAP, PSCA, PSD, PSD3, PSMD1, PSMD11, PSMD3, PTCRA, PTDSS2, PTGES3L-AARSD1, PTGFRN, PTHLH, PTK2, PTK7, PTP4A3, PTPDC1, PTPN14, PTPN3, PTPRA, PTPRH, PTPRM, PTPRN2, PTPRQ, PTPRT, PUM1, PWWP2B, PXDN, PXMP4, PYGO1, QTMAN, RAB11FIP2, RAB11FIP4, RAB14, RAB23, RAB31, RAB3B, RAB40C, RAB4B, RAB7A, RAD21L1, RAD51B, RADIL, RAI1, RAI14, RALBP1, RALGAPB, RAMP1, RANBP3, RAP1A, RAPGEF1, RAPGEF4, RARB, RASA3, RASGEF1C, RASIP1, RBBP8, RBFOX1, RBM19, RBM20, RBM24, RBM28, RBM33, RBM38, RBM4, RBM4B, RBMS1, RBMS3, RBP2, RBPJ, RBPMS, RCAN2, RCHY1, RDH5, REEP1, REEP3, REG1B, REG3A, RELA, RELB, RENBP, RERE, RERG, RERGL, REV1, REV3L, RFTN1, RFWD3, RGL2, RGS11, RGS12, RGS7, RHOQ, RIBC1, RIC1, RILPL1, RIMKLB, RIN2, RIN3, RIPOR2, RIPOR3, RND2, RNF111, RNF121, RNF144A, RNF157, RNF167, RNF214, RNF215, RNF216, RNF6, RNLS, ROCK2, RPE, RPL13A, RPL18A, RPL27A, RPL3, RPL37A, RPP21, RPRD1B, RPS24, RPS3, RPS6KA2, RPS6KL1, RPTOR, RRBP1, RREB1, RSPO1, RSPO2, RSPO3, RSPRY1, RTN1, RTN4, RUNDC1, RUNX1, RXRA, RXRB, RYR1, S100A13, S100A7, S100A7A, S100Z, S1PR3, SAAL1, SAE1, SAG, SAMD12, SAMD5, SAMD8, SAP30BP, SASH1, SATB2, SAXO6, SBK2, SBNO2, SBSPON, SCAF4, SCAP, SCARA3, SCARB1, SCGB1A1, SCGB1D2, SCGB2A2, SCNN1D, SCO1, SCOC, SCP2, SCRN1, SCUBE2, SDCBP2, SEC14L2, SEC24D, SEC31A, SEC31B, SEC62, SELENOM, SEMA4C, SEMA5A, SEMA6C, SEMA7A, SENP5, SERINC5, SERTAD4, SERTM1, SESN1, SETBP1, SETD3, SF3B1, SF3B2, SFMBT2, SFSWAP, SGK1, SGMS2, SGO2, SH2D3C, SH3BP4, SH3PXD2B, SH3RF3, SH3TC2, SHANK2, SHANK3, SHB, SHC2, SHISA9, SHISAL1, SHPRH, SHROOM2, SIGLEC12, SIL1, SIN3A, SIN3B, SINHCAF, SIRPD, SIRT7, SIVA1, SKIC2, SLA, SLC12A7, SLC12A9, SLC16A3, SLC18A1, SLC1A2, SLC20A2, SLC22A3, SLC24A2, SLC24A3, SLC25A11, SLC25A22, SLC25A25, SLC25A30, SLC25A31, SLC25A34, SLC25A46, SLC26A9, SLC28A1, SLC2A11, SLC2A13, SLC30A10, SLC35A1, SLC35D1, SLC35D4, SLC35E4, SLC35F4, SLC38A1, SLC38A12, SLC39A11, SLC39A13, SLC39A7, SLC3A1, SLC41A3, SLC44A3, SLC44A4, SLC4A2, SLC4A4, SLC5A1, SLC67A1, SLC6A13, SLC7A8, SLC9A2, SLC9A4, SLITRK2, SLURP1, SMAD3, SMAD9, SMARCA4, SMARCAD1, SMARCB1, SMC1A, SMG6, SMG7, SMIM10L2A, SMIM19, SMOC2, SMOX, SMPX, SMTN, SMYD1, SMYD3, SMYD4, SNAI3, SNAPC2, SNCAIP, SND1, SNPH, SNRNP35, SNRPB2, SNTB1, SNX29, SNX8, SOCS2, SOD2, SORBS1, SORBS2, SORCS1, SORCS2, SORCS3, SORD, SORL1, SORT1, SOST, SOX8, SP1, SP6, SPCS3, SPEG, SPG11, SPG7, SPHK2, SPIN1, SPON2, SPOPL, SPRING1, SPSB1, SPSB4, SPTA1, SPTAN1, SPTBN5, SPTLC1, SPTLC2, SRF, SRGAP3, SRGN, SRP68, SRRD, SRSF3, SSBP2, SSPN, ST3GAL3, ST3GAL5, ST6GAL1, ST8SIA1, ST8SIA4, STAMBP, STAMBPL1, STARD10, STARD13, STAT3, STK24, STK32C, STK35, STK38L, STK39, STOX2, STPG1, STRADB, STRBP, STX1B, STX2, STXBP6, SUFU, SUGCT, SULF2, SULT1B1, SUN1, SURF4, SUSD1, SV2C, SVEP1, SVIL, SVOP, SYNC, SYNDIG1, SYNE1, SYNGAP1, SYNJ2BP-COX16, SYNPO, SYNPO2, SYNPO2L, SYT14, SYTL3, SYTL4, SZT2, TAB1, TACC1, TACC2, TACR2, TAF10, TAF1L, TAF4, TAFA5, TAGLN, TAOK3, TAS1R3, TATDN2, TBC1D1, TBC1D12, TBC1D14, TBC1D16, TBC1D22A, TBC1D23, TBC1D24, TBC1D9, TBC1D9B, TBCCD1, TBCD, TBL1X, TBL3, TBX2, TCEA2, TCEAL2, TCEAL7, TCF23, TCF4, TCF7, TCL1B, TCOF1, TCTN1, TCTN3, TEAD1, TEAD4, TEC, TENM2, TENM3, TENM4, TENT2, TERF2, TES, TEX10, TFDP1, TFE3, TG, TGFA, TGFBR3, TH, THADA, THEMIS2, THOC5, THRA, THSD4, THSD7B, THUMPD2, THUMPD3, TIAM1, TIAM2, TIGD7, TIMM10B, TIMM44, TIMP2, TIPE1, TIPE3, TJAP1, TJP3, TLCD3B, TLE1, TLE2, TLN1, TLN2, TLR1, TMC1, TMC7, TMCC1, TMCC2, TMCC3, TMCO4, TMED2, TMED4, TMEM117, TMEM123, TMEM131L, TMEM132D, TMEM143, TMEM161B, TMEM163, TMEM164, TMEM167A, TMEM178B, TMEM187, TMEM200B, TMEM232, TMEM233, TMEM237, TMEM240, TMEM247, TMEM45A, TMEM52B, TMEM82, TMEM91, TMEM94, TMIGD3, TMOD3, TMOD4, TMPRSS2, TNC, TNFAIP3, TNFAIP8, TNFRSF10B, TNK1, TNK2, TNNI1, TNRC18, TNRC6C, TNS1, TNXB, TOMM5, TP53RK, TPCN2, TPGS1, TPH2, TPM1, TPM2, TPM3, TPM4, TPP1, TPT1, TRAF3IP2, TRAK1, TRAK2, TRAPPC12, TRAPPC9, TRHDE, TRIAP1, TRIB2, TRIM2, TRIM21, TRIM24, TRIM26, TRIM39-RPP21, TRIM47, TRIM61, TRIM63, TRIO, TRIP6, TRMT44, TRPC4AP, TRPM2, TRPM3, TRPM8, TSACC, TSC1, TSC22D1, TSC22D3, TSHR, TSNARE1, TSPAN12, TSPAN15, TSPAN18, TSPAN31, TSPAN5, TSPAN9, TSPEAR, TSSC4, TTBK1, TTC12, TTC17, TTC28, TTC33, TTC7B, TTF2, TTLL1, TTLL11, TTLL5, TULP4, TVP23A, TXNDC11, TXNDC5, UBALD2, UBAP1, UBAP1L, UBE2A, UBE2H, UBE3A, UBE3B, UBE4B, UBN2, UBR4, UBR7, UBXN10, UBXN6, UCN3, UEVLD, UGP2, UGT3A1, UMODL1, UNC119, UNC119B, UNC45A, UNC5B, UNC79, UPB1, UQCC5, URB1, USH2A, USP13, USP19, USP31, USP42, USP43, USP44, USP48, USP6NL, UTP23, UTP4, UTS2, VAC14, VAMP2, VANGL2, VARS1, VASH1, VAV2, VAV3, VCAN, VEGFA, VGLL4, VMP1, VOPP1, VPS13B, VPS26C, VPS33A, VPS35, VPS35L, VPS72, VRK3, VWA1, WASF3, WBP2NL, WDCP, WDR18, WDR20, WDR24, WDR25, WDR37, WDR46, WDR48, WDR81, WDR83, WEE1, WFDC9, WHAMM, WHR1, WHRN, WNT5A, WSCD1, WSCD2, WWOX, WWP2, XIRP2, XKR4, XPNPEP1, XRCC6, XXYLT1, XYLT1, YAP1, YARS1, YBX2, YEATS4, YLPM1, YOD1, YRDC, ZBTB16, ZBTB20, ZBTB38, ZBTB46, ZBTB7A, ZBTB7C, ZC2HC1B, ZC3H3, ZCCHC24, ZCCHC4, ZDHHC14, ZDHHC7, ZFAND3, ZFAT, ZFHX3, ZFP91, ZFPM1, ZKSCAN3, ZMAT3, ZMIZ1, ZMIZ2, ZMPSTE24, ZMYM5, ZNF117, ZNF205, ZNF213, ZNF395, ZNF407, ZNF423, ZNF462, ZNF512B, ZNF519, ZNF521, ZNF534, ZNF541, ZNF558, ZNF579, ZNF589, ZNF615, ZNF7, ZNF704, ZNF75A, ZNF782, ZNF793, ZNF839, ZNF875, ZNRF1, ZNRF3, ZP2, ZSCAN21, ZSCAN31, ZYG11A, ZYX, ZZEF1
